Paper: PMC11061114
Gene lists read by software from the paper's tables and supplementary files (Rummagene). Names were converted to human gene symbols, whatever the organism studied; row order is not kept.

Column: 41431_2024_1581_MOESM2_ESM.xlsx-DECIPHER_genes-Gene_Symbol
Genes (1132): DLD, WFS1, MED17, CCND2, KMT2A, PHF6, SLC35A2, SNX14, MLC1, PSAT1, RRAS2, GLI2, AUTS2, KCNA2, PIGL, CLPB, AP4B1, KIF7, TECPR2, TSC1, ARL3, PPP1R12A, RNASEH2A, PYCR2, DPM3, FOXP1, SYNGAP1, SLC25A20, CDC6, SLC9A6, ESCO2, SLC25A42, SLC13A5, AMPD2, PCBD1, PCYT2, SHANK2, SLC6A5, HGSNAT, CACNA1D, TUBGCP4, SLC52A3, MN1, SMARCA4, COX10, PPM1D, RAC3, GMNN, GNS, NSD1, SUMF1, CA8, SLC12A5, ACAD9, PHF21A, SPTAN1, PRR12, OFD1, NRXN1, TERT, MOCS1, PTCHD1, UBE3A, MRPS2, ATP6V1A, ORC6, SOX6, BRAF, AFF3, HNRNPH2, SMARCC2, IQSEC2, TTC19, TRIP4, SIX3, NPM1, CEP57, NDUFS8, FGF12, KDM5C, CHMP1A, TPP2, SLC39A8, RAB39B, TCF20, GJC2, TBR1, EXTL3, HSD17B4, ERCC1, ACTG1, RPS26, UFC1, HDAC8, ABCD4, MAP2K1, CARS2, RERE, UBE4A, ATR, AP4S1, SDCCAG8, KCNMA1, WDR62, MRAS, TAT, ARID1B, SELENOI, NDUFAF2, TSEN54, PRIM1, HMGCL, GOT2, UROC1, SLC35A1, FLVCR1, SLC35C1, NEU1, SIL1, POMGNT1, CHAMP1, KPTN, APC2, PGAP1, SLC6A9, MPDU1, L2HGDH, LAMB1, BTD, SKI, GCDH, MFF, UNC80, POLR2A, COX16, EP300, TPP1, DPF2, CYP2U1, PLPBP, SLC6A3, PIGH, CDKL5, ECM1, DCC, SGSH, FRRS1L, GALC, SDHA, UQCRB, MAB21L2, ETFDH, MAGEL2, ACSL4, OPHN1, DHCR7, PAX6, SRD5A3, MYO18B, NAGA, POU3F3, FLAD1, OTX2, ELAC2, TK2, SOX10, TFE3, MYO5A, ATP6V1B2, NDUFA1, FARS2, MAPK1, RAD51C, LMNB2, PTS, SPG11, GSPT2, SACS, C2CD3, GEMIN4, POMT2, ALG11, CTNNA2, EHMT1, USP9X, DYM, TELO2, SRCAP, DNMT3A, DPAGT1, FIG4, NUDT2, SCN8A, ETFB, HUWE1, CPS1, MRPS34, UPF3B, SMC1A, CC2D1A, NDUFS1, ALDH4A1, MTOR, SLC25A4, JAM3, ARID1A, ETFA, SETD1A, CTNNB1, GTF2E2, LIPT2, PPIL1, TSC2, DOCK8, ACO2, MGP, TMEM94, COX6B1, AFF4, NUBPL, PEX14, VRK1, PIBF1, SLC25A22, FOXG1, USP18, LONP1, HEXB, EEF1A2, BBS9, MACF1, RHOBTB2, MED27, DAG1, RAC1, MOGS, EFTUD2, STX1B, NFIX, HPRT1, LIPT1, KDM6A, NCAPG2, MYCN, ATP7A, PEX11B, KCNT1, MID1, BBS7, ATAD3A, COA8, IQSEC1, ZBTB20, CAMTA1, TMEM70, HSD17B10, ZIC2, BBS1, DCX, SLC19A3, BRD4, L1CAM, GABRB2, PAH, CIC, BCKDHB, ASH1L, NDUFS7, LAMA2, NUP133, TUSC3, CCDC22, IRX5, DLG3, STRA6, GPAA1, FOXRED1, KLHL7, GRIK2, EIF2B5, RAB3GAP1, TUBB2A, RNASEH2B, GRM1, PIGV, PNPLA6, STAMBP, FBXO11, ERCC6L2, SAMHD1, AP2M1, MLYCD, PREPL, WASF1, PIGO, GNPTG, INPP5K, HACE1, DDX3X, PSPH, TRMT10C, ASPA, TBC1D2B, DEGS1, CTSD, OTC, PIGU, ETHE1, SOS1, TWIST1, CCBE1, RAB11A, RTTN, ACY1, MMUT, SIM1, PNKP, DYNC1H1, AGA, SNAP25, POMK, EPRS1, IGF1, SMOC1, FAH, ALDH1A3, CEP135, ORC1, TRAPPC11, PDSS1, LEMD2, FH, SLC17A5, TAF1, ALDH3A2, UBA5, EIF2B4, KATNB1, NGLY1, PLP1, DARS1, CBS, PEX1, GUSB, ERCC8, MKKS, CDK8, ALG12, SLC6A17, GNAS, RMND1, CHD4, ADAR, PDGFRB, GATAD2B, PEX26, CLN8, EIF2S3, KCNK4, MED12, UBR1, BCAP31, IDS, LARP7, GALNS, GRIN2B, UFM1, DHX30, GABBR2, GNPTAB, CAMK2G, RARS2, ALS2, PACS1, BLTP1, PRRT2, ACOX1, NRROS, MPI, H3-3A, IL1RAPL1, AARS1, DCHS1, PIGG, ITPR1, PAX8, SLC25A19, PTEN, QRICH1, ACBD5, AUH, GAN, FBXW11, TOP3A, SCN1B, SET, TCF4, ALDH18A1, DYRK1A, ACTL6B, ATP6V0A1, TRIM8, EIF5A, KAT6B, NDUFV1, OTUD6B, EIF2AK2, KCNJ6, TMEM260, COASY, FLNA, TGIF1, HESX1, MAN2B1, CEP83, LINGO1, TAFAZZIN, METTL5, SHH, OCRL, ALG6, TBCD, ATM, CNPY3, MKS1, SZT2, PPP3CA, KCNC1, CNKSR2, ANAPC1, NBAS, EPG5, TSHB, WDFY3, TKT, ANKRD17, SHANK1, PI4KA, VPS13B, PCCA, TUBB2B, MCPH1, NF1, FREM1, POLR3A, MSL3, HIBCH, RAI1, PIGS, PIGK, MADD, BRF1, ACTB, ORC4, PURA, WDR26, PARN, CSTB, MANBA, FTCD, NKX2-1, PEX10, ECHS1, TP53RK, SCN3A, NIPBL, CDC42, NBEA, SURF1, CHD3, SEMA3A, HADH, APTX, NDUFA6, PRMT7, DYNC1I2, TRAIP, KIF2A, B3GALNT2, RBM10, CTC1, TCN2, GRIN1, CTCF, ASXL2, TCTN1, STIL, CHD8, DEAF1, ALG9, MPLKIP, NFU1, ZEB2, AGPS, DDX11, NRXN2, TRNT1, ALG13, NRAS, KCNJ10, PEPD, NANS, ACADM, MEF2C, TTI2, THRA, ARF1, EZH2, IKBKG, MAP2K2, BRPF1, KCNN3, ST3GAL5, NPC2, CASK, TRAF7, ZFYVE26, COL18A1, COG8, WAC, CWC27, COQ4, CFAP418, LBR, CDC45, LINS1, BLM, LIAS, FAR1, LAMC3, XYLT1, PLAA, AMT, BRAT1, CNTNAP2, POLR1C, DDC, TBX1, CKAP2L, SETBP1, ABAT, YAP1, DHTKD1, UBR7, CBL, TRIM32, BCOR, COG5, KDM3B, DMD, PLK4, ASAH1, PCCB, HCFC1, CACNA1E, CYB5R3, NDE1, KRAS, TBC1D23, MMAA, TMEM240, CHD2, RTN4IP1, PHF8, MAN1B1, C1QBP, C12orf57, ZMYND11, VDR, CREBBP, SCYL1, THOC6, KMT2E, NAGLU, PQBP1, BUB1B, MMAB, VPS53, TBCK, PEX16, METTL23, CERT1, POGZ, BOLA3, ATRX, GABRA1, TCTN2, ARSL, STAG1, CARS1, NACC1, NLGN3, PPP2CA, NKX6-2, PGK1, TUBG1, TUBA8, RAB23, PAK3, NDUFA8, PUS7, PHACTR1, CPLANE1, NDP, GRIN2A, SMARCD1, NONO, SMC3, GLB1, ATP1A1, SLC6A1, ALDH7A1, PEX12, EIF2AK3, ZDHHC9, CSPP1, MBOAT7, PC, IDUA, MOCS2, OXR1, GALT, ANKH, AHI1, AIMP1, KIF14, XPA, SIK1, PTCH1, CEP63, DOCK7, RNASEH2C, PIGT, CRPPA, TANGO2, ADSL, GALE, ZNF142, COL9A3, SLC25A1, SYT1, PRUNE1, CDT1, DNMT3B, GLI3, LIG4, IFIH1, CEP41, B9D1, LAMA1, YY1, NAXD, AASS, PCDH12, TSEN34, TRMT10A, MAT1A, TTC8, RIN2, PAK1, ATP6V0C, MASP1, SETD5, RALA, PIGA, NFIA, PMM2, NDUFS4, SPTBN2, KCNJ8, BCKDHA, ASXL3, FKTN, FGF14, DPM1, QDPR, MCOLN1, CACNA1A, RXYLT1, SMARCB1, PDSS2, VLDLR, TBCE, NSDHL, KIDINS220, DYNC2I1, ARG1, SATB2, RAD21, PCDH19, SMARCA2, IRF2BPL, TMEM165, WDR37, HYCC1, EBP, TMEM63A, EMC10, GORAB, SUCLG1, SETD2, TRIM37, MICU1, KIF1A, POLA1, PRSS12, ZMIZ1, LZTR1, SHANK3, IVD, AGTPBP1, TRIO, RORA, RAB3GAP2, FOLR1, RAB11B, RRAS, ASNS, STXBP1, KCNQ2, STN1, EXOSC9, GFM1, CDK13, SLC12A6, ADGRG1, PHGDH, SCAF4, WWOX, RIMS2, SLC22A5, TET3, WDR45, PEX3, MED13, NAXE, KMT2D, NUS1, MAPK8IP3, NCDN, RPS23, MFSD8, TH, PEX19, SCN2A, XRCC4, FBXL4, RAB18, SPR, RARB, HPDL, PEX7, AHDC1, FOXP2, ROGDI, USP27X, NPC1, CEP290, CRB2, SNRPB, ERCC2, PAFAH1B1, COG7, CTDP1, DHCR24, CSF1R, ALG2, LARGE1, PIK3R2, COLEC11, TRAPPC9, MAPKAPK5, NSUN2, SPTBN4, SLC25A15, CACNA1B, FOXJ1, CTNND2, ARSB, DDB1, OBSL1, HADHA, CUL4B, ALDH5A1, TRRAP, BBS5, DKC1, DOLK, NFE2L2, ROR2, DHPS, PEX5, DNAJC12, MTRFR, XYLT2, EBF3, BRWD3, WDPCP, AFF2, COX15, WNT4, SMS, GTPBP2, TINF2, CAD, SOX3, SLC16A2, PDHA1, MAF, PTRH2, MGAT2, UGP2, KLF7, EMC1, CPAP, KIFBP, DSTYK, KCTD7, NFIB, DDOST, PCNT, TMCO1, CTU2, SMARCAL1, NTRK1, AP4M1, NDUFB8, ALMS1, PTF1A, HDAC4, DLG4, SCO2, POMGNT2, SIN3A, ARX, NDUFAF8, SOX5, FGFR1, DBT, PPP1CB, MMACHC, KANSL1, SMPD4, ATIC, AGK, OSGEP, CDK5RAP2, PIGB, RINT1, ABCB7, ASPM, UBE3B, HNRNPU, NKAP, GNPAT, SOX4, ATN1, GNB1, FRMPD4, SMPD1, GM2A, SOX11, HERC1, KIF5C, MRE11, CDH2, BBS4, NAA10, NAPB, CHD7, UBTF, FMN2, CLTC, LRP2, FKRP, NEXMIF, MAOA, BBS2, NEDD4L, CEP152, RPL26, FAM111A, UBE2A, GABRB3, TMX2, FMR1, TAF13, GEMIN5, NTNG2, CYC1, BBS10, SEPSECS, SDHAF1, CNNM2, TMTC3, H1-4, NUP214, PGAP3, PRKD1, KCNQ5, LRAT, ARL6, HNRNPR, SYP, COG4, RPS6KA3, TRAPPC12, STRADA, SLC45A1, ALG3, PMS2, SUZ12, TMEM106B, RPL10, RELN, KIAA0586, KMT2B, HRAS, ARSA, PMPCB, PDE10A, TUFM, MAB21L1, GFAP, ALG8, KAT6A, RNASET2, SC5D, ALG1, MDH2, PPP2R1A, ARFGEF2, SLC4A4, TOE1, ZNF711, MTRR, FAM149B1, GBA2, ARMC9, CHRNB2, MECP2, YWHAG, CLCN4, MMP21, CHD1, ARCN1, ST3GAL3, SOX2, ADPRS, KCNJ11, CCDC8, SCN1A, HYLS1, TSEN2, SMO, GTF2H5, HEXA, MMADHC, GATM, SLC6A8, RNF13, NR2F1, RARS1, COG1, FAT4, HNRNPK, RAPSN, EMG1, PCGF2, DNM1, CENPF, PEX2, MRPS22, VAMP2, SLX4, COQ8A, POLG, ERCC3, HCN1, ZC4H2, VMA22, TSPAN7, ELOVL4, COLEC10, TUBB4A, CELF2, ADNP, TUBGCP2, PIDD1, CHRNA4, WNT3, STAG2, EXOSC3, PLCB1, AP3B2, GNAO1, GCH1, SYN1, POMT1, ZNF462, AIFM1, DHFR, HNRNPH1, SRP54, UQCRQ, FGF13, TMEM67, NALCN, CNOT1, UMPS, FUCA1, KMT5B, P4HTM, NARS1, PACS2, LYSET, JARID2, GLDC, ERCC6, DDX6, TREX1, TMEM216, RTEL1, TACO1, RPGRIP1L, FCSK, TBC1D24, DHDDS, CAMK2A, TUBB3, P4HB, BCL11A, KAT5, CLP1, TRIP13, HECW2, RSRC1, ASXL1, CDON, IFT172, PTDSS1, PRKACB, FOXP3, TUBGCP6, AP1S2, PET100, CC2D2A, TBL1XR1, NOVA2, SNAP29, WDR73, TMEM237, TUBB, SCO1, PPT1, KCNB1, MBD5, DEPDC5, GRIA3, GRIN2D, EIF3F, PHOX2B, KIF11, SPOP, SLC2A1, MCCC1, TAOK1, TUBA1A, PEX6, RAF1, BPTF, SMARCE1, OCLN, KDM5B, PGAP2, CYFIP2, RAX, PSAP, HOXA1, SON, ANKRD11, KCNC3, TOGARAM1, PIGN, PEX13, GLUL, MTHFR, AP4E1, PHIP, GMPPA, ERCC5, GTPBP3, CLN5, SUFU, CA2, TSEN15, CUL7, DDHD2, DDHD1, SLC46A1, MCCC2, QARS1, SMG9, SLC52A2, AKT3, FAM20C, MED13L, GPSM2, FLVCR2, RALGAPA1, PPP2R5D, INPP5E, HPD, KCNH1, CCDC47, LRPPRC, GPC4, DENND5A, GAMT, H4C3, CAMK2B, NUP62, CIT, SETD1B, HIVEP2, MTR, FTSJ1, BBS12, POLR3B, RLIM, CLN3, BRSK2

Column: 41431_2024_1581_MOESM3_ESM.xlsx-Rare_damaging_variants-Gene_Symbol; 41431_2024_1581_MOESM3_ESM.xlsx-Rare_damaging_variants-Gene_ID
Genes (176): CRADD, PAFAH1B1, MRPS34, GRIN2B, HNRNPR, WASF1, CELF2, VPS13B, PPP2R1A, GABRB3, MECP2, CERT1, TKT, CAMTA1, EPG5, CTDP1, SMARCC2, NSD1, GATAD2B, STXBP1, SRCAP, NIPBL, RERE, SETD1A, PDE10A, MAP2K1, ZEB2, CHD1, SCN3A, KDM3B, CHRNB2, KDM5C, YWHAG, TCF20, ANKRD17, MASP1, DLG4, KMT2A, CACNA1E, HECW2, MED13L, SCAF4, SET, ZMYND11, CAMK2A, CTCF, SETD2, P4HTM, SHANK2, IL1RAPL1, TUBA1A, EHMT1, SMC1A, GABRA1, PHIP, TRIO, ASH1L, MBD5, RPGRIP1L, AHDC1, SOS1, CACNA1A, KCNN3, GNB1, SLC25A4, NUBPL, ZNF462, RHOBTB2, EEF1A2, ANKRD11, CDK13, KAT6B, NTNG2, MTRFR, MTOR, ALDH1A3, CEP152, RORA, PPP2R5D, AP2M1, DDX3X, STX1B, MYO18B, PRKACB, SLC6A1, SPTAN1, CEP57, FOXP2, SCN2A, TUBB3, SMARCA2, WAC, ADNP, SNAP29, BPTF, KLF7, FGF14, SIN3A, KCNJ8, CDKL5, ACTG1, SETBP1, SYT1, XYLT2, GNAO1, POGZ, EFTUD2, ATP1A1, SMG9, DNMT3A, STAG1, KCNJ6, SOX6, CHD4, RAD21, SHANK3, CHD3, HNRNPK, ARID1B, KMT5B, HIVEP2, AFF2, ATP6V0A1, CLCN4, SOX5, SMC3, SKI, CLTC, FBXO11, CTNNB1, ACTB, SETD1B, MEF2C, CAMK2B, ATM, PIK3R2, GTF2E2, DYNC1H1, EBF3, NEDD4L, MAPK8IP3, CHD8, RAB11B, MACF1, ASXL3, MANBA, KCNQ2, SMARCA4, EIF5A, TAOK1, JARID2, SCN1A, PPP1R12A, GABBR2, HDAC4, ZNF142, ASXL2, NEXMIF, PIGU, DHX30, H3-3A, AFF3, CHD2, NFIA, GRIN2A, TCF4, DYRK1A, HUWE1, SCN8A, MED13, WDFY3, SYNGAP1, KMT2B, TAF1, KCNC1, TBL1XR1
